Paper: PMC11815605
Source: Rummagene, which extracts columns of genes from supplementary tables. Genes are given as human symbols even where the study used another organism, and not in the table's order.

Column: LIV-45-0.nxml-TABLE_1-Genes
Genes (8): ALAS2 CPOX HMBS UROS FECH PPOX UROD ALAD
